Gene lists read by software from the paper's tables and supplementary files (Rummagene). Names were converted to human gene symbols, whatever the organism studied; row order is not kept.

Genes (6): C6orf47, BAG6, GPANK1, CLIC1, PRB3, MSH5
Column: nanomaterials-15-01732.nxml-Table_1-Groups

Paper: PMC12655813
